Paper: PMC5041148
Gene lists read by software from the paper's tables and supplementary files (Rummagene). Names were converted to human gene symbols, whatever the organism studied; row order is not kept.

Column: srep34379-s2.xls-Pos_strand_RBPs-Unnamed_0
Caption: Supplementary Dataset 1
Genes (37): A1CF, AKAP8, BOP1, BTF3, CHMP4B, CNBP, CSDE1, DAZAP1, ERI3, G3BP1, G3BP2, HNRNPA0, HNRNPA1, HNRNPA2B1, HNRNPA3, HNRNPAB, HNRNPC, HNRNPD, HNRNPDL, IFIT5, LSM1, MKRN2, MSI2, PABPN1, PATL1, PUS7, QKI, RALY, RBM3, SRSF2, SRSF3, TFAM, TRIM71, U2AF1, U2AF2, ZC3H4, ZNF326

Column: srep34379-s2.xls-New_screen_v_Ward_et_al_2011-Overlapping_hits_from_new_screen_and_Ward_et_al_2011
Caption: Supplementary Dataset 1
Genes (21): CNBP, CSDE1, ERI3, G3BP1, G3BP2, HNRNPA1, HNRNPA2B1, HNRNPA3, HNRNPAB, HNRNPD, HNRNPDL, IFIT5, LSM1, MKRN2, MSI2, PABPN1, RALY, SRSF2, TFAM, U2AF1, U2AF2
